Paper: PMC5154581
Source: Rummagene, which extracts columns of genes from supplementary tables. Genes are given as human symbols even where the study used another organism, and not in the table's order.

Column: pone.0168153.s006.xlsx-invitro_pileframe_txt-GENE_NAME; pone.0168153.s005.xlsx-sthlm_invitro_20160906_txt-GENE_NAME
Caption: the last time point (24h or 48 h) for each patient, mutation and condition (**S6 Table**)  Summarizes statistical testing for a decrease in allelic fraction in the time series.CHROM–the chromosome harboring the mutation; POS–the position of the mutation; REF–reference allele; ALT–the mutated allele; MUTATION_EFFECT–the consequence of the identified mutation; GENE_NAME–the name of the affected gene; NBR_REF_READS–the number of reference alleles in this position; NBR_VARIANT_READS–the number of mutated alleles in this position; NBR_BACKGROUND_READS–the number of non reference/mutant reads at this position; TOT_COUNT–total read depth at this position; ALLELIC_FRACTION–the fraction of mutated reads at this position; ID–the ID used for each patient; STORAGE–for the in vitro time series, if room temperature or cold storage was applied; TUBE–blood collection tube type; TIMEPOINT–for the in vitro time series, the time point of harvesting plasma; PVAL–the p-value of the statistical test. A one-sided test was performed to test if the proportion of reads in the time series was greater than the last time point (24h or 48 h); BONFERRONI–Bonferroni correction of the p-values.(XLSX)  Click here for additional data file
Genes (5): APC, PIK3R1, PTEN, SPOP, TP53
